Paper: PMC12302398
Gene lists read by software from the paper's tables and supplementary files (Rummagene). Names were converted to human gene symbols, whatever the organism studied; row order is not kept.

Column: IPHB_63_2537123.nxml-Table_2-Target
Genes (8): PIM1, CDK2, GSK3B, EPHB4, DPP4, GSTP1, CASP7, NQO2
